Paper: PMC6912728
Source: Rummagene, which extracts columns of genes from supplementary tables. Genes are given as human symbols even where the study used another organism, and not in the table's order.

Column: cells-08-01372.nxml--Gene_Name
Caption: expression of FZDs in human lung mast cells was also confirmed using RNA sequencing (**Table 1**)  mRNA expression of the Wnt signaling system in human lung mast cells. mRNA was extracted from sorted human lung mast cells and RNAseq was performed. DESeq2 normalized counts of FZDs, DVL1-3, LRP5/6, and all 19 WNTs are shownFZD1FZD2FZD3FZD4FZD5FZD6FZD7FZD8FZD9FZD10DVL1DVL2DVL3LRP5LRP6WNT1WNT2WNT2BWNT3WNT3AWNT4WNT5AWNT5BWNT6WNT7AWNT7BWNT8AWNT8BWNT9AWNT9BWNT10AWNT10BWNT11WNT16
Genes (34): DVL1 DVL2 DVL3 FZD1 FZD10 FZD2 FZD3 FZD4 FZD5 FZD6 FZD7 FZD8 FZD9 LRP5 LRP6 WNT1 WNT10A WNT10B WNT11 WNT16 WNT2 WNT2B WNT3 WNT3A WNT4 WNT5A WNT5B WNT6 WNT7A WNT7B WNT8A WNT8B WNT9A WNT9B
